Paper: PMC11382517
Gene lists read by software from the paper's tables and supplementary files (Rummagene). Names were converted to human gene symbols, whatever the organism studied; row order is not kept.

Column: 40104_2024_1076_MOESM1_ESM.xlsx-Table_S8-Unnamed_1
Genes (575): CARS1, MYL6, CCT5, FAM20A, HEY1, FJX1, SOX4, PRDM4, MTHFD2, PGF, GPX3, DNM1, S100A12, ZCCHC24, TMEM35A, PNRC1, MMRN1, LXN, FMOD, AEBP1, PANK1, PLPPR5, CCL4, GINM1, FKBP1A, TBX21, MARVELD3, WFDC1, SEMA5B, AIG1, ID4, RBPJ, KANSL3, RASAL1, RALGAPA1, MTURN, CXCL12, RAB5A, MYLK, RASSF3, RBM11, DES, BMPR2, TAGLN2, IFI30, SGPL1, FAT4, GEM, DNAJA4, ITGB5, SRGAP3, RAB15, SRSF3, PTS, PTPN2, FGF22, FFAR4, PAN2, BCL7A, COL1A1, HSPA8, DDR1, DIPK1B, CD79B, PARP12, FABP7, FKBP7, PEAK1, AHCYL1, EPHA1, HLX, SLC8A1, CDKN2B, CNN1, ATP7A, RRAD, METTL14, MAML2, HTR1B, CYBA, CALHM2, ADIPOQ, PRKX, SEMA6C, ERMN, CAMK1, GATA5, KIAA0513, MGAT4C, MTCL2, TSPO2, CACYBP, ZRSR2, UBE3B, DPP7, AADAT, NKAIN4, ACE, IER5L, GPR82, MRPL38, TPT1, CHORDC1, APTX, HSP90AA1, DPT, SERPINE2, ALOX5AP, LAMB2, MECOM, METTL24, TMC5, TCF7L1, KCNE3, WWP1, KCNJ5, TCN2, FCHSD1, NFKB2, HSPB9, STAMBP, PIP4P2, GYS1, PTGER3, MSLN, MED24, UBE2QL1, USP4, CD40LG, PDGFA, CASP3, PECAM1, CSNK2A1, GDF2, SBSPON, ITIH5, WSB1, HBA1, KHDC4, SUCLA2, MID1IP1, ALG6, MALL, EGR2, DOK5, KANK3, MOSPD1, CLIC2, ATF3, RHOJ, TMEM260, SMKR1, ANKRD9, CPSF3, TEC, CBARP, JMJD6, DCTN1, RWDD2B, CAMK2N2, ACKR4, SYNM, NPHP1, LAPTM4B, GATA6, TLN1, MAP2K1, TM4SF1, SOX18, SKP2, DKK3, HERPUD1, SOD3, FAM181B, CXCR4, KLF2, GPR27, TUBB6, RERGL, LRRC73, UPP2, ALG14, AOC1, ANXA11, CDH11, TRAPPC2L, AFMID, HSPA4, RHBDF1, AIFM2, JAM2, SHROOM4, TBC1D7, COL12A1, UHMK1, DTNBP1, SRF, GTF2F2, CDH13, UTP20, SGCG, SLC16A5, SAAL1, CA4, KIRREL1, PROCR, MICOS10, MAOA, TENT5D, MTF2, P2RX7, SCARF2, IGLL1, PHETA2, DUSP5, THAP4, PRELP, ELMOD3, PAFAH1B2, KLHDC1, DUS1L, SVOPL, JCHAIN, RXRA, PRMT3, DDIT4, ZFP36L1, LPAR1, CHRNB2, HIBADH, GRHL3, PROK2, NFIL3, CCNL1, SLC66A1, TMEM158, EFEMP1, FABP4, METTL5, THY1, LMO2, GADD45B, OXTR, SUGT1, CFAP36, HAUS2, TUBB2B, MTHFD1, EGR3, MRAS, AGRN, GATAD2A, CARHSP1, UCK2, MYOC, NREP, JUN, BRINP1, MCUB, RPS6KL1, STIP1, DNAJB1, DRAM1, DAPL1, PHLDA2, F7, LIMD2, SLC25A15, ANK3, BCL6, CREBBP, TCP1, SLC25A29, ARHGAP26, TNFRSF25, PMPCB, CEP63, CD5, CMC2, RAB11FIP3, ST3GAL6, PPP1R3C, HSPB8, TNFRSF6B, ROR1, NIBAN2, WNT11, SPP2, SEMA7A, BCL2L1, GUCY1B1, SAE1, SPOUT1, RNASEH2B, AMY1A, FGFR1, PDCD4, PGD, DUSP26, ALDOC, CERCAM, KAT2A, VWF, VPS37D, DUSP10, RXRG, SEC16B, PMEPA1, CREB3L3, JMJD7, EOGT, ISYNA1, ICA1, TAGAP, ARHGEF17, VIM, ROCK2, CYP3A4, MUSTN1, SLC5A9, PRR7, KMO, APPL2, HSPA4L, RASL11A, FETUB, PKN1, MRPS22, UCHL1, ELOF1, LONP1, IRAK1BP1, SDR16C5, P2RX2, VDR, FRMD4A, APOF, MYCL, SHH, PACRG, SLC41A3, MEIOB, PLIN1, CAV1, LOXL3, TRAT1, ARAP3, GPX1, NIT1, HBZ, MYO1G, GLCCI1, SPARC, HIP1R, AQP1, LMNA, DRAXIN, TCF25, EDN2, C1QTNF6, COL14A1, CPNE4, CHRD, CCN1, YWHAH, PLEKHG5, IL10RA, KLF6, MID2, PPP2R2B, DOC2B, SPCS2, NKX2-3, LDB2, TSHB, VMA12, GPR162, AFAP1L1, NPEPPS, GRAPL, PDGFD, TCF15, APOLD1, GJB6, TNIP2, PDGFB, NET1, GADD45A, CDC37, ANO5, SKIC8, SEPTIN6, ENPP7, TEN1, ADGRG1, RPS20, BPGM, CENATAC, BAG2, TRIB2, PURG, TGFB3, PLIN2, VDAC1, PEMT, SOX17, CTNNA3, SAMD11, RPS27L, CCT6A, TUBA1A, TTLL7, NCMAP, MEIS2, FAM110D, GSN, HSPH1, EIF2A, SLC25A22, THBS1, SNX20, MIER2, HEYL, DAPP1, MUSK, ADCY9, NR4A1, PTCHD1, SLC25A14, ICOS, USP43, CCDC80, SERPINH1, SIPA1, TAP1, WWP2, HPGD, FBF1, ELOVL7, FOS, HNMT, LOXL1, DEPDC7, ZNF704, SEMA4B, CHAC1, GPR20, DHH, CACNA2D1, ADIRF, CTSK, PRPF3, PKNOX1, DHX58, TMEM100, TGFB2, MARCKSL1, WNT4, NCAM1, SLC16A4, UBE3D, VSTM2L, DBNDD2, RGS3, TFPI2, NOP53, ITGB3BP, KDELR3, RGS14, RCOR1, RHOBTB2, KLHL8, C1orf232, MAP10, TPM2, FHL2, HES6, NTN1, SEMA3G, TMEM131, PALM, KLF15, FLVCR2, HSPB1, MRM2, SGK1, RAD51B, MCMBP, DNASE1L3, HSPA2, STMN3, YKT6, ACTN2, MYCT1, TAGLN, HPSE2, GATA3, GUCY1A1, DCTN2, MSI2, ID1, FOXI1, LRRC8C, ABHD6, HACD1, DCXR, USP36, IL18R1, ANAPC5, TUBB4B, P2RY6, MAP2K4, MDFI, MB21D2, RSU1, MYOZ3, XKR8, LMCD1, HMGA2, NFKB1, AGPAT2, EGR1, GPR176, CARMIL1, APOA1, S1PR1, DCUN1D3, CHRDL1, SLC27A3, HSPG2, TMEM198, ACSBG1, RASD1, NRG4, HS3ST1, SLC26A9, TMEM204, RNF24, METRN, PDLIM7, NAPEPLD, SLC35E3, FOSL2, SEMA3F, ACKR3, LRFN5, CSRP1, NFATC2, TMEM61, SH2D1A, CCKAR, NTNG1, CAVIN1, FGR, ATP6V0D2, ARHGEF9, BAG3, WNT1, CD99, SMTN, ATP1B4, REL, ARID5A, GRIN2C, ZC3H7A, AGTR2, KCNJ16, GMDS, DUSP21, RPL17, ACAP2, SCNN1A, ZNF512B, SRXN1, FLNB

Column: 40104_2024_1076_MOESM1_ESM.xlsx-Table_S9-Unnamed_1
Genes (517): PKDCC, LRRC23, HPSE2, PALM, IARS1, PTBP2, NR4A1, CDK1, COX16, SRC, FBXW2, TBC1D9, UGP2, PIK3CB, ZNFX1, VDR, SCN3B, TGIF1, APLN, CHRNA5, FERMT1, CHRDL1, TENT5A, DKK3, C12orf43, EME1, CEP55, ACSL4, COQ10A, MARK1, SLC2A6, FKBP5, CCR8, HIPK2, TRMT44, EPN3, MCM8, MRPL38, AFG2A, AIFM2, CASP9, ATP6V0E2, NAT9, CFLAR, ABCB1, MACROH2A2, SPOUT1, CDK19, USP4, SLC45A3, TMEM158, SPINK5, MINDY3, BMP10, GPN3, GINS3, SOCS6, TNFRSF18, BFAR, NAGA, DIXDC1, BAG2, CEPT1, MTHFR, MAN1B1, FFAR4, CCL1, ACSS3, GUCD1, TOE1, MFN1, PEX5, TIA1, SLC30A6, POFUT1, PIGB, ZNF521, CCDC137, LRRC8A, BEND5, HIRA, TM4SF4, BPNT2, MTMR7, BRAT1, DOK2, ASPM, PIH1D2, RASSF3, TARBP1, TSSC4, ENPP7, GPR180, ARMC7, GSK3B, AKAP7, BECN1, PRRG1, RCOR3, TM4SF1, CEP44, TENT4B, USP14, ARRDC2, LPAR1, TCF7, CASZ1, FAM149A, CCKAR, NHSL3, MRS2, LMCD1, HSPB1, DARS2, SIPA1L1, DNAJC12, USP3, HBA1, KCTD17, EIF2S1, BAG4, CHAC1, SLC24A5, TCEANC2, CDC16, PDCD4, COL1A1, UTP3, MRPL42, TBC1D20, DES, VSTM2L, ID1, STS, SLC16A5, FNDC3A, NRDC, CCDC174, NSMCE1, CBLN1, DECR1, CHD7, AUP1, UCKL1, SLC36A1, ACTN2, MAML2, WDPCP, PIGA, GGT5, PEMT, GPALPP1, UBR2, CGN, BRAF, RNF217, EME2, GDF2, RER1, TTLL7, COL14A1, ATXN2, CHCHD4, SLC19A1, NUP210, DOC2B, AIF1L, UNC50, TBX3, SP5, MBLAC1, PRKCI, KLF10, RNF44, FAN1, ACVR1, MTHFD2, EFEMP1, ABCG5, GDPD5, MTRF1L, ORAI3, DHODH, SMYD4, DRAXIN, PTPN2, P2RX2, PRDM15, COLEC11, RAB31, GPC4, JUN, BRPF1, BCL2A1, WARS2, DEF8, GPN1, SALL4, TSPAN1, RPL3, IGDCC4, LYRM9, CREB3L3, FAM135A, SLC35F2, PRKAR1A, MTF2, SELENOT, AKR1E2, MPG, SZRD1, SYNC, EIF4G2, COMTD1, ANKRD6, OSBPL10, TCP11L1, HSD17B12, PRPF39, UTP25, SH2D4A, SLC9A6, ABCC5, CHTF18, CCND1, TXLNG, GNPTAB, FGFR4, VPS37D, ATP7B, CYP4V2, TRAFD1, DRD1, GALM, CNN1, GRPR, SLC30A5, PBX4, CS, LETM2, TMEM39B, ZBTB24, SDAD1, ABHD2, IKBKB, CUL4B, CUTC, LYPLA1, PI4K2B, LAT2, E2F5, MIF4GD, RMI2, IHH, RPP38, FBF1, TNFRSF10B, ANKRD26, TMEM200A, TMF1, FTSJ3, AXIN2, MSH4, SIRT4, TBC1D8B, STAM2, HNMT, SEPTIN8, PSMB3, PLXNA2, PSMD2, CNOT4, METRN, AK6, SLC4A4, STBD1, SCYL3, TTC13, LGMN, ALDH1L2, SLC71A1, ERC1, ABL2, SYNGR2, LUC7L, FBXO8, BBLN, MARVELD3, LCP2, THG1L, CALU, PRMT8, DCLRE1A, PRTG, SGMS2, PNPLA4, DDX27, AHSG, ARMH3, ARIH2, PALMD, YPEL1, TWIST1, MYRF, OPN1LW, LAMB2, FAM193B, GSTO2, ARHGEF18, MLX, SEMA3G, CYP1A2, SLC29A4, ALAS1, DPYSL2, WBP2NL, SNRPC, GTF3C5, DTWD1, LY86, PLA2G10, RTN4, SLC23A1, DYNC2LI1, ALS2, LIPH, RUBCN, TEAD4, B3GNT4, CPNE4, BRD8, CCSER2, DERL2, CA4, ANKLE2, PLPP6, GDPD1, SLC40A1, CARNS1, TDP1, GTPBP8, YOD1, CRAT, GNB1L, RXRG, ABCA12, KCTD14, PCBP4, PAQR7, YME1L1, PYCR1, IL22RA2, POC1B, ENPP6, PMPCB, NUP54, PUS7L, ZYG11B, CPEB2, GTF3C3, UBE2D1, EIF5A2, GTF3A, CYB5R4, SNX14, NOAZFP, RBM48, PCMT1, CUL5, TNFRSF9, DBNDD2, FABP4, EXOSC9, EIF4E, FBRSL1, ZNF800, PLOD2, LY6E, MRPS6, C18orf21, FIGN, TTLL5, FZD3, SLC20A1, MAB21L2, RCAN3, MRPS31, ECPAS, TENT5B, OXTR, CREB3L2, DCN, HHIP, MIER2, SAAL1, ARV1, GLT1D1, RBPJ, SPPL3, DTNBP1, NIPAL3, TAPT1, ARSG, SUCLG1, RIOX1, HNRNPA2B1, COLEC10, ACSL3, LRFN5, IPO13, PPARGC1A, ADORA3, MTX3, BMPR2, AGK, SEMA3F, PPP1R21, SPIDR, LDLRAD3, OXCT1, OSER1, MTMR14, MXD4, MRM2, PSMG2, ANAPC1, ELAPOR2, FAM110C, IREB2, KCNJ16, HMGCLL1, PNPT1, RAD54L2, MOGAT1, PAXIP1, NSMF, MVB12A, PDGFD, PRDM10, NXT2, CTNNA3, MSI1, PIM3, DAGLA, CLCN6, TOP3B, FLVCR1, INTS8, UBE2QL1, PEX1, FASN, NUFIP1, SNIP1, VAV3, NTN1, RINT1, ZNRF3, PROCR, TOR1A, ACE, CIAO2A, XPA, IL1RAP, KATNA1, SLC6A2, P4HB, PAIP1, AGPAT3, PPP1R10, GPX3, TRMT10C, AP4S1, GNL3, TMEM131L, CLEC16A, ACO1, TMEM183A, KLF11, ZFYVE19, SLC66A1, TAGLN, PPA1, MITF, SLC25A15, CDK8, ALG12, COX11, PALB2, RBX1, FAHD1, CLN8, GK5, GPR146, ANXA2, SGCG, LSM4, TWF1, ASNS, FOXP1, POLR1D, MUSTN1, RBM25, FOS, FBXL22, TYW5, TMEM169, SRSF6, GPR20, SOX2, TMBIM6, ARL13B, PHF20L1, TMEM255A, SHE, SCLT1, RIMKLB, EXTL2

Column: 40104_2024_1076_MOESM1_ESM.xlsx-Table_S10-Unnamed_1
Genes (620): OTULIN, HSPA4L, LOXL1, KLF15, SAMHD1, PTGER3, COX17, DUSP5, TMEM64, MEIOB, WDFY2, GJC3, SLC25A37, ADD3, TSPO2, CCNL1, PAFAH1B2, SEC14L1, CHRDL1, OLFML2A, ATP6V0D2, SGSH, NIBAN2, SLC44A3, VDAC1, NAV1, SVOPL, SMARCA5, CASP3, EFNB2, PLEKHF1, CD164L2, CSRP1, DOK5, GADD45B, S1PR1, SLC8A1, TSLIG3B, SRF, RAB5A, SUFU, APOLD1, CSF3R, PURG, PLEKHG5, JMJD7, CSNK2A1, CBARP, ARHGAP26, STRADB, GPR20, DOK1, NOP53, ENDOD1, FKBP7, HAUS2, CFAP20, NAAA, HSPA2, CKB, HSPG2, SLC4A1, ST3GAL6, TCN2, BPGM, SCARF2, PARD6G, RND3, SERPINH1, PEAK1, GRIN2C, GRAP2, IL10RA, LRRC8C, CAMK1, GPRIN3, NRP1, TRAT1, TNFRSF11B, SCNM1, SDC1, ILDR2, PANK1, C1QTNF6, DPT, CPNE4, NRSN1, KIRREL1, CCL4, PGF, TEC, BHLHE40, ADGRG1, GNAI2, MMRN1, ARPC1B, RNF128, ANKRD10, DEF6, NTNG1, USP4, HYCC1, CLIC2, MAST3, CD79B, SSPN, P2RY6, AGRN, WNT4, AGTR2, MRM2, ANXA7, ZCCHC24, MICOS10, PPP2R2B, HSPA8, CHRM4, PKN1, SOX18, AIFM2, TAGLN2, FILIP1, ANTXR2, CARS1, LMO4, RAB4A, LMCD1, FBXW8, SPTLC2, IL18R1, MUSK, CD40LG, CPSF6, CHRD, PRR7, C1orf174, FSTL1, GPR176, LPGAT1, SCG5, SERPINB1, PARP14, CAVIN2, ALG6, DRAM1, TLN1, TGM2, SEMA5B, CHPT1, PPP1R9B, ALDOC, ZC3H7A, ANO5, IRAK1BP1, TGFB1, DES, RBPJ, LOXL3, PARVG, MRAS, METTL24, DCTN2, ANXA6, SLC25A29, HLCS, MCUB, TMEM61, NFKB2, LY96, B4GALT2, EDN2, SETD5, SLC31A2, SMIM3, CAV1, PTGER2, MDFI, DAPP1, NUB1, MBNL2, APOA1, ARID5A, EGR2, ACAP2, POLR2L, RCOR1, EPHB1, TAMALIN, SHROOM4, RPL17, ACP5, SERPINE2, RHOBTB2, ID4, CALD1, MAP7D1, CALHM2, HSP90AA1, HMGA2, CYBA, RRAD, DIAPH2, PLIN4, GFOD1, FAT4, MYD88, PRDM4, IL2RA, RAD51B, NR4A1, PROCR, SEMA7A, NR0B1, PLEKHB1, SLC25A14, CHAC1, RGL1, RFLNB, LONP1, HBA1, WNT5B, PANK3, MEX3B, VDR, IFIH1, SLC35E3, RPS20, TRAF3, CYBC1, SPP2, TSHB, CAMK1G, CD248, OXTR, TMEM65, APPL2, BIRC3, HPSE2, DCDC2, VNN1, CD99, SOX4, TMEM260, WFDC1, TUFT1, UCK2, COL6A3, DTNBP1, STRN3, NUDT13, DUSP26, GIPC2, EFHD2, ACTN2, CCKAR, SLC16A7, LYN, TUBB6, GPR162, P2RX7, GPR27, HBZ, FABP7, JUN, C7, SAMD11, REL, PDGFD, CFAP36, ITIH5, P2RX2, SPARC, RNASEH2B, TMEM131, LRRC42, FAM20A, TIMP3, KCNJ5, RBM11, SEC16B, TCP1, PROX1, LMOD1, TRERF1, FFAR4, THBS1, ZNF423, CPSF3, LBH, ARAP3, INSYN2A, TALDO1, EOGT, EPHA1, CPE, DUS1L, METRNL, PCDH19, NIF3L1, SRSF3, PLEKHB2, HOOK1, CERCAM, CTNNA3, ARHGEF9, ARHGAP24, MYH10, LXN, FJX1, MYLK, GLIPR2, CCDC88C, LCAT, ASCC1, FGF22, APOF, TRPV2, HACD1, RNF213, AOC1, VPS37D, NREP, LIMD2, KANSL3, THRB, CAPN11, AFAP1L1, ALYREF, HEYL, FRMD4A, ABCC1, DHH, PLA2G10, RBPMS2, CLDN5, RSU1, TNIP2, COL1A2, CCR5, PODXL, TGFB3, DCK, RPS6KL1, CLIP2, ALOX5AP, SLBP, HOXB4, IRAG1, HLX, RPS27L, ACKR4, SOX17, RFX5, USP53, BCL6, NFKBIE, SINHCAF, STIP1, ZFAND2A, DCTN1, CARMIL1, SMARCA2, MECOM, DUSP10, NR1D1, RGS8, NAB2, THY1, MDN1, SRGAP3, LRRC52, SRXN1, PGD, CDC37, TUBB4B, IER5L, SBSPON, GPX3, COL12A1, HSF1, VIM, ANXA11, TMEM198, EIF4A3, HTR1B, ITPRIPL2, PDZRN3, SHH, LDB2, SLC41A3, NFIL3, SEMA6C, B3GNT9, NCAM1, SEC24D, BICC1, ATP1B4, RGS14, SMC4, GADD45A, CNN1, FGR, CNTRL, ENG, PPARD, TPM1, HNMT, HEY1, SLC16A4, TMEM158, TAP1, WNT1, RPF1, MTURN, NFE2L2, FAM110D, RBP5, SAE1, HIP1R, NRG4, GATAD2A, ROCK2, FAM43A, AKR1B1, PARVB, GUCY1A1, SEMA3G, NBL1, LZTS2, XKR8, ARHGEF17, CTSK, WWP1, IMPDH2, GTF2F2, SYNE2, STUM, PARP12, ROR1, EMP2, ERICH1, TDP2, PIP4P2, S100A12, MED24, DNMT1, MAOA, CHST10, LMO2, DUSP21, LYPD1, AKR1D1, CHST2, IL4I1, LAPTM4B, SLC2A12, SMTN, SEPTIN6, BCL7A, FETUB, EGR1, ADRA2C, PEA15, PTCHD1, MIDN, FZD2, MYCT1, MYL9, LETM1, YWHAH, SLC16A5, FKBP1A, TUBB2B, SH3BGRL, ANGPT2, KNSTRN, OLFML3, CD63, TMEM100, OAT, FAM181B, HS3ST1, SIPA1, TIA1, SGK1, ACTN1, TNFRSF21, PRKX, RBM19, ELOVL7, AEBP1, JAK1, POU6F1, TLR4, SLC43A3, POFUT4, RHBDF1, RGS3, VSTM2L, IGLL1, PDGFB, NHSL2, FKBP9, SLC2A14, ANXA5, MARCKSL1, RERGL, CXCL12, NT5C3A, JMJD6, LAMB2, MAML2, B3GNT5, MSI2, SLC27A3, FASLG, ITM2C, FBLN5, ELOF1, ATP2B4, YKT6, FUBP1, KLF6, HPRT1, TRIM2, KLF2, AIG1, TUBA1A, AQP1, FZD1, AACS, METRN, TEN1, JAG2, SPOCK2, EIF1, MUSTN1, PPP1R17, DDR1, BCL2L1, CCT6A, SLC9A1, PDLIM7, ZNF512B, CD40, CENATAC, KIAA0513, TAGLN, PROK2, GYS1, ALCAM, GLS2, HES6, ADCY9, ZNF704, C1QTNF5, FLVCR2, DDAH1, IFI30, CHORDC1, PAG1, FCHSD1, ID1, PLIN2, C1orf216, PRKCE, FHOD1, UTP20, PRIMA1, MGAT4C, MALL, RASD1, PMEPA1, ATG3, PCDH18, RAP2B, SLC2A1, MN1, SACS, GATA5, CA2, TGFB2, GRB10, PMPCB, AFF2, PSMD2, FLNB, NCMAP, RAB32, TAGAP, VEGFC, ZFP36L1, TPM2, KCTD12, ICOS, ALKBH3, LONRF1, TINAGL1, PNRC1, SLC25A15, FAAP100, RHOQ, CTPS1, GRAMD2A, MARVELD3, SUCLA2, MRPL48, DDIT4, TIE1, FHL2, CXCR4, JCHAIN, RNF24, ENPP7, TRIB2, CDH11, KANK3, TMEM51, ANGPTL2, NOX1

Column: 40104_2024_1076_MOESM1_ESM.xlsx-Table_S11-Unnamed_1
Genes (249): FDPS, FBXL22, ANKRD6, GPX3, PEMT, TLE5, DHODH, ELAC2, AXIN2, ANXA5, UBE2D1, SH3BGRL2, MRPL35, TTLL7, PALB2, CNP, AQP1, SH2D4A, THBS1, PYCR1, CHORDC1, MAML2, NSUN5, TMEM100, RHOBTB2, IREB2, ACTR6, MRPL32, GUCY1A1, NT5C3A, GPR146, TOMM7, GFUS, CCDC137, GALM, RIMKLB, RMDN1, CTNNA3, PARD6A, CA4, SPINK5, IMMP1L, STARD5, IARS1, SALL4, EDEM2, HSPG2, CYP1A2, TMEM158, SORT1, NAT10, CCSER2, ACE, ECPAS, PAPLN, LIPH, MCM8, CTU2, ALG12, HTR1B, GK5, DOK5, TTLL5, CS, SPOUT1, IFT54, NPM3, PDCD4, GPN3, ANAPC13, SLC4A1, HSPA2, PRPF39, PSMC1, MARVELD3, METRN, STAM2, CD28, RCOR3, SHE, KCTD17, CLCN6, TYW3, PDGFD, PHKB, IGLL1, DBNDD2, HPSE2, ALG6, HEY1, PTK7, SPCS1, PIM3, SPARC, WDR36, CHMP7, GNL2, DPYSL2, KAT2A, MYO1D, TCEA1, EME1, DNAJC15, NRDC, RBPJ, CALHM2, FBRSL1, POLR2H, COPE, SEMA3G, SCYL3, NUFIP1, RBX1, JUN, PSMC3, LARS1, SQLE, BAP1, CIAO2A, RBPMS2, S100A12, TGIF1, NDUFA1, GPALPP1, ERO1A, USP14, TMEM35A, CNN1, POLDIP2, STAR, CD40LG, NSMF, ATP1B4, GUCD1, ABL2, MTMR14, CPT1A, DNAJB1, TMEM258, DDIT4, S100A11, PPA1, USO1, COA7, RER1, FXYD2, PPARGC1A, SEC22A, SGF29, B4GALT7, EIF2S1, DERL2, LSM12, MSRB1, CDK1, TCF7, KLHDC8B, QPRT, PUS7L, MIER2, PCBP4, SEMA3F, MVD, TMEM39B, XPA, HNMT, PSMD2, NREP, AFG2A, NAE1, STAT2, TOE1, MRPL41, PMPCB, SLC25A15, PTPMT1, TMEM214, KIAA0513, HPS1, ZFYVE19, CXCR4, DDX27, LMCD1, ME1, FOS, TAGLN, MAB21L2, PLXNA2, SYNGR2, FTSJ3, LSS, TARS1, WARS2, SNIP1, CCL4, LAMB2, HORMAD2, RAD23A, DHH, SLC9A6, BECN1, MYBBP1A, VSTM2L, PROCR, DUSP1, LGMN, UBR2, BPNT2, AKR1D1, NMT1, ID1, ALDH18A1, FIBIN, HYOU1, CASP9, PI4K2B, IGSF9, SYNC, COX16, EXOSC9, MUSTN1, BAG2, NIPAL3, TNFRSF10B, TSPAN1, HES6, NR4A1, ASNS, NIBAN2, TUFT1, NAT9, SP5, SIRT4, SLC36A1, NIP7, RXRG, BAG3, SLC35F2, SCFD1, CDC26, CXCL8, CCND1, TOP3B, GPN1, KCNJ5, TIA1, TAPT1, DRAXIN, SOX2

Column: 40104_2024_1076_MOESM1_ESM.xlsx-Table_S19-Unnamed_4
Genes (52): ARFGEF3, PLCD1, NID1, SCG5, MPPE1, RMDN2, GLB1L, PRKD3, ODF1, THNSL2, PIGH, TMED5, HPGDS, SLC46A3, KCNK10, SERTM1, GABBR2, TANK, TPM1, EML3, STON2, NCALD, SCCPDH, NADSYN1, ACOT13, NDUFAF7, SPON2, ABRACL, CNST, CYP1B1, SEC24B, TFB2M, MGAT2, IGHMBP2, KLHDC2, ZC3H14, MEMO1, PHLPP1, RPS27L, RRM2B, ARHGAP11B, OXR1, DEPDC7, DMAC2L, QPCT, RYR3, MRPL14, DCAF13, SMYD3, LUZP2, SPAST, VILL
